Source: Rummagene, which extracts columns of genes from supplementary tables. Genes are given as human symbols even where the study used another organism, and not in the table's order.

Genes (46): ATP2B1, BAK1, BARD1, BIRC5, C1QB, CACNA2D3, CCNA2, CD1C, CDC20, CDC25A, CDC45, CDCA2, CDCA3, CDCA5, CDT1, CENPA, CEP55, CHEK1, CNTNAP3, DCPS, DTL, ESPL1, FEN1, HJURP, IFI27, KCTD14, KIF2C, LDLR, MCM10, MKI67, MRPL22, MRPS18A, NCAPG, OLIG1, POC1A, POLE2, PSME2, RAD51, RNF141, TEDC2, TIGD3, TK1, TPX2, TRIP13, TTK, UBE2S
Column: 12864_2022_8390_MOESM8_ESM.docx-0-Gene_ID
Caption: occur more than 3 times. The additional 48 genes are listed in Supplementary Table **T3**  Additional file 8: Supplementary Table T3. Selection of 48 genes that occur frequently among the top 50, top 20, or top 10 of differentially expressed genes in the ten pairwise comparisons of the study network. The number give the absolute frequency, a gene occurs in one of the ten lists

Paper: PMC8882220
